Paper: PMC5350303
Gene lists read by software from the paper's tables and supplementary files (Rummagene). Names were converted to human gene symbols, whatever the organism studied; row order is not kept.

Column: CMMM2017-3618213.nxml--Genes
Caption: Goserelin, and Leuprolide; F2RL3 gene was related to Argatroban. Specific information was shown in **Table 3**  Module-related genes and the drugs targeted for these genes detected from GeneCards databaseGHSRNMBRGNRHRF2RL3GRPMLNRFFAR1OXT
Genes (8): F2RL3, FFAR1, GHSR, GNRHR, GRP, MLNR, NMBR, OXT
